Paper: PMC1819384
Source: Rummagene, which extracts columns of genes from supplementary tables. Genes are given as human symbols even where the study used another organism, and not in the table's order.

Column: 1471-2164-8-58.nxml--Gene
Caption: are listed in Table 3. Microarray and real-time PCR data were highly concordant (Table **4**)  Gene expression validation using QRT-PCRTNFAIP3BIRC3RIPK2SDC4THBDCAV1COPS100A8HIF1A
Genes (9): BIRC3 CARD16 CAV1 HIF1A RIPK2 S100A8 SDC4 THBD TNFAIP3
